Paper: PMC12578827
Gene lists read by software from the paper's tables and supplementary files (Rummagene). Names were converted to human gene symbols, whatever the organism studied; row order is not kept.

Column: 41598_2025_Article_22140.nxml-Table_2-Gene1
Genes (6): ACOT7, ACSL3, CD79A, GALNT2, SLC35D4, UGT2B28

Column: 41598_2025_Article_22140.nxml-Table_2-Gene2
Genes (5): CD5, GNG2, LDLRAD3, RHOQ, TKFC

Column: 41598_2025_22140_MOESM1_ESM.docx-0-Gene
Genes (16): ACOT7, AHNAK2, ASCL3, CD5, CD79A, CDKN3, GALNT2, GNG2, LDLRAD3, LEF1, RHOQ, SLC35D4, TCN1, TKFC, TRIB3, UGT2B28
